Paper: PMC6918908
Gene lists read by software from the paper's tables and supplementary files (Rummagene). Names were converted to human gene symbols, whatever the organism studied; row order is not kept.

Column: jad-72-jad190817.nxml--Gene
Caption: level in each sample was standardized against GAPDH. Primer sequences used are listed in **Table 1**  Primers used in quantitative real-time PCRGAPDHTNF-αIL6Arginase1IL10CD14TLR4TLR2CD36CD33SCARA
Genes (8): GAPDH TLR4 CD14 IL10 TLR2 IL6 CD33 CD36
